Paper: PMC12581668
Source: Rummagene, which extracts columns of genes from supplementary tables. Genes are given as human symbols even where the study used another organism, and not in the table's order.

Column: jciinsight-10-192835-s141.pdf-6-Protein
Genes (10): NCSTN, JAG1, RBPJ, ADAM17, DTX2, CNTN1, DTX3, NUMBL, NOTCH2, NOTCH3

Column: jciinsight-10-192835-s141.pdf-6-Protein_1
Genes (10): DLG2, FRMD6, TEAD1, CD44, PPP2R5B, PPP2R3A, PARD3, TEAD2, SKP2, FAT4

Column: jciinsight-10-192835-s141.pdf-6-Protein_2
Genes (10): PLCG2, TDP2, PIK3C2A, EGF, HDAC2, RAP2B, TGFBR3, AKT2, TRAF6, RRAS
